Paper: PMC10586618
Gene lists read by software from the paper's tables and supplementary files (Rummagene). Names were converted to human gene symbols, whatever the organism studied; row order is not kept.

Column: pone.0293075.s001.docx-0-Gene
Caption: HDAC11 was significantly repressed in our experiment, in both S. exigua and T. ni (**S1 Table**)  Expression of HDAC genes in S. exigua and T. ni.(DOCX)  Click here for additional data file
Genes (5): HDAC11, HDAC2, HDAC3, HDAC6, HDAC7
